Paper: PMC10126422
Gene lists read by software from the paper's tables and supplementary files (Rummagene). Names were converted to human gene symbols, whatever the organism studied; row order is not kept.

Column: Table1.XLSX-29_Genes-3BHSD
Caption: Click here for additional data file
Genes (28): ALPK1 ATRN BMPR1B C1orf87 C5orf22 CADPS2 CAPN2 CMYA5 COL5A2 CYP27A1 DAB1 FADS2 FAM13A FRY GABRB1 GARNL3 GNAS HERC3 IBSP ITIH1 KATNIP KRT14 LDAH PPIH SHOC1 SKAP2 STPG2 TTLL6

Column: Table1.XLSX-iHS-MUC20
Caption: Click here for additional data file
Genes (178): ABCA4 ABHD2 ACSL3 ACTN2 ADAM22 ADAM28 AGK ALPK1 ANKRD7 ARAP3 ARL4C ATP6V0A1 ATRN ATXN7L3B AUH BCAR3 BCL11A BCL11B BMPR1B BPNT2 C1orf87 C5orf22 C7orf57 CADPS2 CAPN1 CAPN2 CAPN8 CAST CCDC54 CCL2 CDK20 CEP128 CIBAR1 CLCN1 CLEC14A CLUH CMYA5 CNOT4 COL5A2 COPRS CPSF2 CYP27A1 DAB1 DDX11 DLX4 DNLZ ECM1 EIF2B3 ERVW-1 EVC FABP1 FADS1 FADS2 FAM13A FAM184B FAM241A FAM78A FBXO8 FCHSD2 FGF10 FGFR3 FOXE1 FRY FUT4 FZD1 GABRA5 GABRB1 GALNT8 GANC GARNL3 GBA3 GEMIN4 GFRA2 GNAS GOLGB1 GOSR1 GPRIN3 HAS2 HDAC3 HEBP1 HERC2 HERC3 HNRNPA3 HSPA5 IBSP IFNE IFTAP IGSF22 INSR INSYN1 ITGA9 ITGAE ITIH1 ITIH3 ITIH4 KATNIP KIF2A KLHDC10 KLHL18 KRT14 LAP3 LAPTM4A LCORL LDAH LINGO2 LRFN2 LRIT3 LRRC72 LTBP1 MAP2K4 MAP3K19 MDC1 MED28 MYH10 NBEA NDUFA10 NEK7 NPSR1 NRSN1 OR13A1 OR51B4 OSBPL8 OSBPL9 PACS1 PALLD PARP14 PAX5 PDE1A PDZRN4 PFKM PLPP7 PMS1 PNPLA5 PPIH PPP1R3A PRRC2B PSTPIP1 PTPN18 PTPRZ1 RABEPK RBM28 RMP64 SAMM50 SDR16C5 SHOC1 SKAP2 SLC13A1 SLC16A13 SLC24A1 SLC6A20 SNRPD2 SOX10 SOX2 SPARC SPHKAP STK36 STPG2 TANC1 TBXAS1 TENM2 TENT5A TLR5 TPRKB TRIM66 TTLL4 TTLL6 TXNRD1 USP10 USP29 VSNL1 WDR25 WIF1 WNT16 WSCD1 YAE1 ZFP3 ZFP42 ZSWIM5

Column: Table1.XLSX-FST-HDLBP
Caption: Click here for additional data file
Genes (1135): A2M A2ML1 AADAT AASDH ABAT ABCA13 ABCA6 ABCB6 ABCC5 ABCG2 ABRA ACACB ACAD11 ACAT2 ACSS3 ADAD1 ADAM23 ADAM29 ADAM32 ADAM9 ADAMTS14 ADAMTS17 ADAMTS19 ADAMTS6 ADARB1 ADAT1 ADCY2 ADGRF1 ADGRL2 ADSS2 AFG2B AK3 AKAP13 AKR1A1 ALDH3A1 ALMS1 ALPK1 AMTN ANGPT4 ANKRD31 ANKRD35 ANKRD50 ANKRD53 ANKRD54 ANKRD60 ANLN ANO7 ANTXR1 ANXA4 AP1M2 AP2A1 AP3B1 AP5B1 APBB2 API5 APLP2 APOB APOL6 ARB2A ARG2 ARHGAP22 ARHGAP29 ARHGAP31 ARHGEF28 ARID4A ARID5A ARK2N ARMC3 ARMC9 ARPP21 ARRDC2 ARSB ARV1 ASB4 ASH1L ASPDH ASXL3 ATAD1 ATCAY ATE1 ATF1 ATG4D ATP10B ATP1A1 ATP2A1 ATP2A3 ATP2C1 ATP9A ATR ATRN ATXN2L B3GALNT1 B3GLCT B3GNT5 B3GNT7 BABAM2 BACE1 BAD BAG3 BAMBI BANK1 BAX BBS9 BCL6 BFSP2 BLZF1 BMP2 BMP5 BMPER BMPR1B BNC2 BPNT1 BRME1 C12orf56 C1orf167 C1orf87 C21orf58 C2CD2 C2orf68 C3orf80 C5orf22 C6orf118 C8orf48 CACNA2D1 CACNG6 CADPS2 CALCOCO2 CAMK4 CAPN13 CAPN2 CASP6 CATSPER4 CATSPERE CATSPERZ CAV3 CAVIN4 CC2D1A CCDC12 CCDC14 CCDC159 CCDC17 CCDC171 CCDC181 CCDC30 CCDC39 CCDC73 CCDC85C CCDC88B CCNE1 CCNJL CCNL1 CD101 CD53 CD74 CD81 CD8A CD8B CDC14A CDC37L1 CDCP2 CDH12 CDH26 CDK10 CDK14 CDKL1 CDKL2 CDKN2D CENPK CEP170 CEP350 CERS3 CES5A CFAP20DC CFAP43 CFAP44 CFI CH25H CHAC2 CHIC2 CHMP2B CHPT1 CHRD CHRNA3 CHRNA5 CHRNA9 CLASP2 CLCN2 CLCN6 CLDN11 CLOCK CLSTN2 CLVS1 CMPK2 CMYA5 CNBD1 CNBD2 CNBP CNGA3 CNGB1 CNGB3 CNKSR1 CNOT2 CNPPD1 CNR2 CNRIP1 CNST CNTN2 CNTNAP4 CNTNAP5 COG4 COG7 COL11A2 COL3A1 COL5A2 COL6A5 COL9A2 COLQ COPZ1 COQ8B CORIN COX11 CPLANE1 CPLX3 CPXM2 CRACD CREBL2 CRLS1 CROCC CRX CRYBA4 CRYBB1 CRYBG2 CSGALNACT1 CSMD2 CSMD3 CSRNP2 CTBS CTIF CTNNA1 CTNNA2 CUL3 CXCL14 CYB5A CYP27A1 DAB1 DAB2IP DAPK1 DAPK3 DAPL1 DBNDD2 DBX2 DCAF5 DCK DCLK2 DCLRE1C DDO DDX4 DEK DENND4C DGKG DGKI DHDH DHX35 DHX8 DIO3 DIP2A DIS3L2 DLGAP1 DLX6 DMBT1 DNA2 DNAAF2 DNAAF9 DNAH3 DNAH6 DNAJC22 DNAJC25 DNASE2 DNMT1 DNMT3B DOCK10 DPP8 DPPA2 DPYD DRC8 DROSHA DSCAM DUSP10 DYM DYSF DZANK1 EAF1 EBAG9 ECD EDNRA EEF1A1 EEF2 EFCAB13 EFNA1 EIF2AK4 EIF2B2 EIF2S2 EIF3L EIF3M EIF4G1 ELAPOR2 ELAVL2 ELMO1 ELP4 EMC10 ENPP2 ENTPD6 EOGT EPB41L4A EPHA5 EPHA7 EPHX1 EPOR EPSTI1 ERBB4 ESCO2 ESR1 ESRRA ESYT1 ETS2 ETV4 EVI5 EXT1 EXTL2 EYA1 FAAH FABP3 FADS2 FADS3 FAIM2 FAM110D FAM131A FAM135B FAM13A FAM149B1 FAM163A FAM180A FAM184A FAM186A FAM43A FAM81A FAM81B FAM89A FANCA FAP FAT1 FBL FBN2 FBXO3 FBXW2 FCGBP FCHO2 FCSK FEM1C FERMT2 FETUB FEZ1 FGD6 FGF7 FGGY FGR FIRRM FLT1 FNBP1L FNDC3A FNDC3B FNDC5 FNTB FOXA1 FOXRED1 FRMD4A FRY FSCN1 FSHR FSTL5 FTCDNL1 FTL FUCA1 FUZ G3BP2 GABARAPL1 GABBR1 GABRA2 GABRB1 GABRB3 GABRG3 GALNT13 GALNT14 GALNT15 GALP GAPVD1 GARNL3 GARRE1 GATAD1 GCDH GCG GDF10 GDF2 GEN1 GFER GIMAP2 GLDC GLRA3 GMCL1 GNAQ GNAS GNRHR GOLGA4 GOPC GOT2 GPLD1 GPR137 GPR19 GPR84 GPRIN2 GRAMD4 GREB1 GREB1L GRIA1 GRIA4 GRIK2 GRXCR1 GRXCR2 GSDMA GSDMB GSDMC GSG1L GSX2 GTF2E2 GTF3C1 GYG1 GYS1 HBM HBQ1 HDAC4 HDHD2 HEATR9 HERC3 HIBCH HK1 HLA-DOA HNF4G HNRNPA0 HNRNPUL2 HOATZ HPCA HRG HSPBAP1 IARS2 IBSP ICA1 IFIT1 IFIT2 IFIT3 IFT56 IFT80 IGF1 IGF2BP2 IGF2R IGFBP4 IKZF3 IL11 IL2 IL36G ILDR1 INPP4B IQCJ IRX6 ISL2 IST1 ITCH ITGA10 ITGA5 ITGAL ITGB5 ITIH1 JDP2 JOSD2 KANSL3 KARS1 KASH5 KAT5 KATNAL1 KATNAL2 KATNIP KCNH3 KCNIP4 KCNK10 KCNK4 KCNMB2 KCNMB3 KCNMB4 KCNN1 KCNN3 KCNQ5 KCNV2 KCTD19 KDM4A KDM4B KDM4C KIAA1328 KIAA1958 KIF16B KIF23 KIF25 KIF5B KIT KITLG KLF1 KLF12 KLHL27 KLHL6 KNG1 KRI1 KRT14 KRT16 KRT25 KRT26 KRT27 KRT7 KRT71 KRT72 KRT74 KRT78 KRT8 KRTAP7-1 L3MBTL1 LALBA LAMA1 LAMC2 LAMC3 LAYN LCN15 LCN8 LCOR LDAH LECT2 LEMD3 LEP LEPR LETMD1 LGI2 LHX6 LIG3 LIMCH1 LINGO3 LIPA LMAN1L LMBR1L LMNTD1 LMX1B LPP LRR1 LRRC31 LRRC4B LRRC7 LRRC75A LRRIQ4 LRRK1 LRRN2 LSAMP LSG1 LTBR LYPLA1 MACROH2A1 MAGEF1 MANBA MAP1S MAP3K12 MAP3K8 MAP4K1 MAPK10 MAPK6 MAPKAP1 MAPRE2 MASP1 MAST1 MAST4 MATN2 MAX MBIP MCF2L2 MCM3AP MCRS1 MEGF11 MEIG1 MEOX1 METTL18 METTL6 METTL8 MFHAS1 MFSD1 MFSD6 MGA MGAT2 MGAT4C MGLL MGMT MGST1 MICAL2 MINPP1 MIOX MKI67 MKKS MLH3 MME MOK MPPED2 MPRIP MROH2A MROH8 MROH9 MRPS35 MRS2 MRTO4 MSGN1 MTCL2 MTHFD1L MTHFR MTUS2 MUC13 MXD1 MYBPC2 MYEF2 MYH15 MYL6 MYO18B MYO1D MYO1E NAAA NAALADL2 NAGK NANOG NANOS3 NCAPG2 NDRG3 NECAP2 NEDD9 NEK4 NEK9 NELL1 NELL2 NFS1 NGB NIBAN2 NLGN1 NLRP12 NME7 NOM1 NOTCH1 NOX5 NOXO1 NOXRED1 NPEPL1 NPRL3 NPY2R NR3C1 NRP2 NSD1 NSUN4 NT5E NTHL1 NTN4 NTRK2 NUBPL NUDT13 NUDT17 NUDT7 NUMBL NUP155 NXPH3 OAZ1 ODAD3 OR10K2 OR10R2 OR1J4 OR1L1 OR1Q1 OR2AJ1 OR4C3 OR4K14 OR4K15 OR4Q2 OR51A7 OR51G1 OR51G2 OR5B3 OR5J2 OR8I2 ORMDL3 OTOGL OTUD4 OTUD7A OVOL1 OXR1 OXT OXTR PABPC1 PACRGL PAK2 PAK5 PAQR3 PAQR5 PARD3 PARL PARVB PATJ PAX6 PBX3 PCBP2 PCCA PCCB PCLO PCNT PCSK6 PDCL2 PDE10A PDE11A PDE3A PDE5A PDE6A PDGFD PDLIM4 PDS5A PDXK PDYN PEAK3 PEX5L PEX7 PFDN1 PHACTR2 PHC2 PHF20 PHTF1 PI4K2B PIAS3 PIGH PIGT PIH1D1 PIK3C2G PIK3CA PKHD1L1 PKNOX2 PLA2G12A PLA2G4A PLB1 PLCH1 PLD5 PLEKHA7 PLEKHG4 PLEKHH1 PLPP6 PLXDC1 PLXNA2 POGZ POLE2 POLR1A POLR2G POLR2H POLR3C POMT2 PPARGC1B PPFIA2 PPFIBP1 PPIH PPM1K PPM1M PPP1R12A PPP1R7 PPP1R9A PPP2R3A PPP6R2 PRC1 PRDX5 PRELID3B PRIM1 PRKAG3 PROCR PRPF3 PRPF6 PRPF8 PRR13 PRSS48 PRSS50 PRUNE2 PSIP1 PSMB4 PSMD6 PTGES PTH1R PTPN13 PTPRA PTPRE PTPRU PYGB RAB10 RAB3D RAB3IL1 RABL6 RAI14 RALGAPA2 RALGPS1 RALY RANBP17 RAP1GDS1 RAP2B RASGRP3 RBBP9 RBFOX2 RBM18 RBM39 RBP2 RBP3 RBPMS RCAN2 RCE1 RDH11 RDH8 RECQL5 REEP3 RETREG1 RETREG2 REV1 RFFL RFLNB RFX3 RFXAP RGL3 RIMKLA RIMKLB RIMS2 RMND5A RNASEH2C RNF180 RNF181 RNF214 RNF216 ROMO1 ROS1 RPIA RPL36A-HNRNPH2 RPN2 RPRD2 RPTOR RSAD2 RSBN1 RSRC1 RTP2 RUNX1T1 RXFP2 RYR1 S100PBP SACK1D SAMD10 SAMD15 SAMHD1 SAP130 SATB2 SBK2 SBNO1 SCAND1 SCAPER SCARF1 SCEL SCGN SCML4 SCN7A SCNN1A SCP2 SCPEP1 SDC4 SEC16A SEC62 SEL1L3 SEMA3C SEMA3E SENP5 SERPINE2 SERPINE3 SERPINI1 SERTAD4 SESN2 SETD3 SETD4 SFMBT2 SH2B1 SHOC1 SI SIAE SIL1 SINHCAF SIRAL1 SIRT4 SKAP2 SKIL SLC10A6 SLC12A1 SLC13A4 SLC15A5 SLC17A4 SLC17A7 SLC19A3 SLC22A4 SLC23A3 SLC24A5 SLC25A16 SLC25A21 SLC2A3 SLC30A7 SLC34A2 SLC38A11 SLC38A4 SLC38A7 SLC38A9 SLC47A2 SLC49A4 SLC4A4 SLC4A5 SLC50A1 SLC5A1 SLC5A4 SLC7A14 SLC9A5 SLC9A9 SMAD2 SMARCA2 SMARCC2 SMG6 SMIM13 SMIM18 SMIM20 SMIM5 SNAPC3 SNRNP27 SNTB2 SNTG2 SNX14 SNX18 SOWAHB SP140 SP5 SPART SPATA18 SPATA21 SPATA2L SPATA33 SPATA4 SPATA6L SPCS1 SPINK2 SPINT3 SPMIP8 SPOCD1 SPOP SPP2 SPTBN1 SPTLC3 SRFBP1 SRL SRPRA SSC4D SSC5D ST3GAL3 ST6GAL1 ST8SIA1 STAM STARD4 STAT3 STAT5A STK31 STPG2 STRN STRN3 STXBP1 STXBP4 SUMO3 SUPT20H SVIL SVOPL SWSAP1 SYCE2 SYCP3 SYDE2 SYNGR3 SYS1 SYT15 SYT4 SYT8 TAAR2 TANGO6 TBATA TBC1D1 TBC1D19 TBC1D21 TBC1D32 TBC1D4 TBCK TCF4 TCOF1 TECRL TGFB2 THEM4 TIRAP TLDC2 TMC1 TMED8 TMEM117 TMEM132B TMEM141 TMEM150A TMEM176B TMEM205 TMEM212 TMEM44 TMEM52B TMEM54 TMEM63A TMEM69 TMIE TNIK TNIP3 TNNI2 TNR TOM1L1 TOP2A TOP6BL TP53I11 TPGS2 TPK1 TPRA1 TRA2B TRIM45 TRIP4 TRPM4 TRPM5 TRPV2 TSC2 TSEN2 TSGA13 TSKS TSPAN16 TSPAN18 TSPAN3 TSSC4 TTC14 TTC17 TTC9C TTF2 TTLL11 TTLL6 TUBA1B TUFM TWF2 U2SURP UBA6 UBB UBE2D2 UBE2G2 UBIAD1 UBN2 UBR4 UGT2B7 UHRF2 ULK2 ULK3 UNC13A USP13 USP34 USP35 USP39 UTP4 VAMP5 VAV1 VAV3 VEPH1 VGLL3 VGLL4 VIT VPS33B VPS53 VPS8 VRK2 VTI1B WAC WARS2 WDFY4 WDR17 WDR20 WDR82 WLS WWTR1 XRCC2 XRCC5 YBEY ZBTB3 ZBTB38 ZC2HC1C ZC3H10 ZC3H12C ZCCHC4 ZFAND2B ZFP37 ZFPM1 ZFPM2 ZFR ZMPSTE24 ZMYM4 ZNF140 ZNF148 ZNF217 ZNF268 ZNF276 ZNF280D ZNF319 ZNF354B ZNF385A ZNF512B ZNF516 ZNF593 ZNF598 ZNF609 ZNF622 ZNF628 ZNF683 ZNF697 ZNF768 ZNF831 ZNHIT6 ZP3 ZPBP2
